Paper: PMC12108138
Source: Rummagene, which extracts columns of genes from supplementary tables. Genes are given as human symbols even where the study used another organism, and not in the table's order.

Column: Table1.xlsx-Sheet1-Unnamed_4
Genes (142): PDPK1 CPZ LMO3 ANTXR1 XXYLT1 ENG AFAP1L2 PDE11A VTI1A ESR1 SMOC2 ERC2 RPL18 SKP2 ARHGAP18 ADAMTS17 CTU2 MYO16 LDLRAD4 RASAL3 CCDC9 CDH11 IFI27L1 TEX10 SUFU DPY19L3 PDLIM5 FSTL1 PDE3A FOXO3 RREB1 FGFR3 SPEF2 CCNI CMIP PRRC2C LINGO1 RAP1GAP2 NCOR2 PIN1 FGF18 NPAS3 METRN ACAN SETD2 AAK1 TNRC18 ILRUN FANCD2OS EIF4B NAV3 DAB2IP CREB5 SLC1A7 RBM20 HDAC9 LRMDA IGF2R CAMK2D ZMAT4 PCSK5 LRP1 ALPK1 CPNE3 SARS2 POLR3E JARID2 OSTN BNC2 IQSEC1 PASK JAZF1 BOC CD79B DICER1 GLI2 GDF7 AP3D1 SETBP1 TNN MICOS10 SLC4A4 AKAP8L ABCE1 ALK PRKAG2 ZYG11A GLIS3 ZMIZ1 AGTR1 ADCY2 NR5A2 PIEZO1 CDK10 MLLT11 TACC2 TEDC2 TSPAN9 PDE4D ADGRG6 ZNF516 TBC1D16 CHSY1 ZRANB1 HMGA2 F13A1 KIAA2012 PLEKHF2 RAB22A HDAC7 BCAS3 KDM2B HDHD3 DNAJA1 ANKFN1 L3MBTL3 GOLGA3 TAMM41 PARL IVNS1ABP ARHGEF40 LHPP SERPINA1 AKAP12 GNAS FURIN ZFPM2 FMN2 ZBTB16 ZHX2 SEC24A EIF2AK3 SLC38A1 POLD3 LARGE1 LPCAT3 C17orf67 TAF2 ADCY9 INS-IGF2 IGF1 TLE3
